Paper: PMC12395360
Gene lists read by software from the paper's tables and supplementary files (Rummagene). Names were converted to human gene symbols, whatever the organism studied; row order is not kept.

Column: v2.xml-Table_2-Gene; v2.xml-Table_3-Unnamed_0
Genes (16): ATM BARD1 BRCA1 BRCA2 BRIP1 CDKN2A CHEK2 HOXB13 MITF MLH1 MSH2 MSH6 NF1 PALB2 RAD51C RAD51D
